Paper: PMC12231026
Source: Rummagene, which extracts columns of genes from supplementary tables. Genes are given as human symbols even where the study used another organism, and not in the table's order.

Column: mmc1.pdf-2-Unnamed_0
Genes (9): CCL3L1, CCL4, CXCL9, GNLY, KLRD1, MS4A7, PLA1A, PRF1, XCL1

Column: mmc1.pdf-3-Gene
Genes (24): ADA, ARHGAP30, ARHGDIB, ARPC1B, C1orf162, CD1D, CD300A, DOK1, ENTPD1, FCGR3B, FYB1, GIMAP1, HLA-DQB1, IL12RB1, JAML, LAIR1, LAPTM5, LRRC8C, MS4A6A, RAC2, RUMY1, TBXAS1, VAV1, ZDHHC18

Column: mmc1.pdf-5-ABMR
Genes (9): CCL3, CCL4, CXCL9, GNLY, KLRD1, MS4A7, PLA1A, PRF1, XCL1

Column: mmc1.pdf-5-TCMR
Genes (9): AOAH, CD1D, CD84, FCGR1A, FCGR3A, IL12RB1, MS4A6A, SELPLG, ST8SIA4
